Gene lists read by software from the paper's tables and supplementary files (Rummagene). Names were converted to human gene symbols, whatever the organism studied; row order is not kept.

Genes (10): CDK2, PTGS2, NFKBIA, CCNB1, FN1, CXCL2, MCL1, IRF1, STAT1, IL1A
Column: medi-102-e33576.nxml--Degree; medi-102-e33576.nxml--MCC; medi-102-e33576.nxml--Stress
Caption: affinity of a component for a protein target. Generally, binding energies of less than −4.**2**  Molecular docking ligand-receptor comparison tableSTAT1PTGS2IRF1IL1ACXCL2CDK2FN1

Genes (10): FN1, IRF1, PTGS2, MCL1, CDK2, CCNA2, STAT1, IL1A, CXCL2, ALOX5
Column: medi-102-e33576.nxml--BottleNeck
Caption: affinity of a component for a protein target. Generally, binding energies of less than −4.**2**  Molecular docking ligand-receptor comparison tableSTAT1PTGS2IRF1IL1ACXCL2CDK2FN1

Genes (10): ALOX5, PTGS2, NFKBIA, IL1A, CCNA2, IRF1, CDK2, CXCL2, FN1, STAT1
Column: medi-102-e33576.nxml--EcCentricity
Caption: affinity of a component for a protein target. Generally, binding energies of less than −4.**2**  Molecular docking ligand-receptor comparison tableSTAT1PTGS2IRF1IL1ACXCL2CDK2FN1

Genes (7): PTGS2, CDK2, FN1, STAT1, CXCL2, IRF1, IL1A
Column: medi-102-e33576.nxml--Target
Caption: affinity of a component for a protein target. Generally, binding energies of less than −4.**2**  Molecular docking ligand-receptor comparison tableSTAT1PTGS2IRF1IL1ACXCL2CDK2FN1

Genes (10): CD38, MX2, TAF1D, CFB, IFITM1, GPNMB, IFITM2, LIPA, ISG20, TRA2B
Column: medi-102-e33576-s002.txt--label

Paper: PMC10145999
